Source: Rummagene, which extracts columns of genes from supplementary tables. Genes are given as human symbols even where the study used another organism, and not in the table's order.

Genes (5): APC, BRAF, KIT, SMAD4, TP53
Column: srep43424.nxml--Gene
Caption: All five sequenced single HT-**2**  Non-synonymus mutation frequencies of Ampli1-amplified single HT-29 cells after recovery from the C&R detector as well as non-amplified genomic DNA of HT-29 cell line cellsSingle HT-29 cells#1KITAPCBRAFTP53SMAD4

Paper: PMC5324062
